Source: Rummagene, which extracts columns of genes from supplementary tables. Genes are given as human symbols even where the study used another organism, and not in the table's order.

Genes (54): ABCB1, ABCC10, AK4, ALKBH5, ATF3, ATG4B, BIRC2, CDKN1B, COX6B2, DAPK3, DDX3X, DUSP6, EGFR, EZH2, FOXM1, FOXO1, FOXO3, FTO, GLS, HMGCS1, HNRNPA2B1, IGF2BP1, IGF2BP2, IGF2BP3, METTL14, METTL3, MIB1, MN1, NEDD4, NOTCH1, NR5A2, PARP1, PRMT3, PTEN, RBMX, RPN2, SIAH2, SIVA1, STAT3, TFAP2C, TMT1A, TMT1B, TNFAIP3, TRAF1, TRAF5, TRIM11, ULK1, USP1, VIRMA, WIF1, WTAP, YTHDF1, YTHDF2, ZCCHC4
Column: 12964_2024_Article_1854.nxml-Table_1-m6A_regulators

Paper: PMC11492518
